Paper: PMC10229614
Source: Rummagene, which extracts columns of genes from supplementary tables. Genes are given as human symbols even where the study used another organism, and not in the table's order.

Column: 41598_2023_34762_MOESM2_ESM.xlsx-Sheet1-Significantly_modulated_genes
Caption: Supplementary Information 2
Genes (2415): A2ML1 AADAT AATF ABAT ABCA6 ABCA8 ABCB1 ABCB10 ABCB5 ABHD4 ABI1 ABL1 ABTB3 ACER3 ACO2 ACSL1 ACSM3 ACTG1 ACTG2 ACTR1B ACVR1B ACVR2B ADAM19 ADAM9 ADAMTS10 ADAMTSL5 ADGRA1 ADIPOR1 ADM ADRA2A AFAP1 AFAP1L2 AFF3 AFMID AGAP1 AGL AGPS AHDC1 AHR AIDA AIFM1 AIP AKAP1 AKAP10 AKIRIN2 AKNA AKR1A1 AKR1B15 AKR1E2 AKT3 ALAS1 ALCAM ALDH1A3 ALDH3B2 ALDH6A1 ALDOA ALDOC ALKBH5 ALKBH8 ALOX5 ALPG ALPL ALPP ALX3 AMN1 AMPD2 AMPD3 AMZ1 ANAPC16 ANG ANK3 ANKH ANKRA2 ANKRD12 ANKRD24 ANKRD37 ANKRD49 ANKZF1 ANLN ANO6 ANXA1 ANXA11 ANXA2 ANXA3 ANXA5 AOX1 AP1M2 AP4E1 AP4M1 APBA2 APCS APLN APOBEC3F APOL6 ARCN1 AREG ARF1 ARF6 ARFGAP1 ARFGAP3 ARFIP2 ARG2 ARHGAP11B ARHGAP12 ARHGAP25 ARHGAP32 ARHGAP36 ARHGAP5 ARHGDIG ARHGEF26 ARHGEF37 ARHGEF5 ARID3B ARID5A ARL1 ARL3 ARL4D ARL5B ARL6 ARL6IP5 ARL8A ARL8B ARLN ARMC5 ARMCX5 ARNT ARPC1A ARRB2 ARRDC3 ARRDC4 ARSI ASAP2 ASB1 ASPDH ASPG ASPN ASPNAT ATF3 ATF4 ATG14 ATG7 ATL2 ATOSB ATP1A1 ATP1A3 ATP1B1 ATP2B1 ATP2C2 ATP6V0C ATP6V0D2 ATP6V0E1 ATP8A1 ATP8B1 ATP9A ATRAID ATXN1 ATXN2L ATXN7L3B AUH AVPR1A AVPR2 AZGP1 AZIN1 B2M B4GALT3 B4GALT5 BACE2 BACH1 BACH2 BAG2 BAG3 BAG6 BAHD1 BAIAP2L1 BANK1 BARD1 BARX2 BAZ2A BBC3 BBOX1 BBS2 BCAR3 BCAS1 BCL10 BCL2L1 BCL2L13 BCL6 BCL7A BCL9L BDH1 BET1L BEX2 BEX4 BHLHE40 BHLHE41 BICD1 BICD2 BIN3 BIRC2 BIRC3 BIRC7 BLM BLOC1S3 BLOC1S5 BLVRB BMAL2 BNIP1 BNIP3 BNIP3L BOD1 BOLA1 BPGM BRCA1 BRCA2 BRD1 BRD2 BRD4 BRI3 BRIP1 BSCL2 BSDC1 BSPRY BTBD19 BTF3 BTG1 BTG3 BTN2A1 BUB1 C11orf68 C11orf86 C13orf42 C14orf180 C15orf61 C19orf47 C1QC C1QL2 C1QTNF2 C1QTNF6 C1R C1orf115 C1orf167 C1orf198 C1orf210 C20orf141 C2CD4A C3orf49 C3orf80 C6orf132 C8orf58 CA12 CA2 CA4 CA6 CA9 CAB39L CACNA1H CACNB3 CACNB4 CADM1 CADM3 CALCOCO1 CALCOCO2 CALCR CALHM5 CAMK1D CAMKMT CAMSAP3 CAMTA2 CAP2 CAPG CAPN7 CAPNS1 CAPNS2 CARD9 CARNMT1 CASC3 CASP14 CASP4 CAV2 CBARP CBLC CBX1 CBX8 CCDC102B CCDC124 CCDC154 CCDC167 CCDC174 CCDC178 CCDC9 CCL20 CCL21 CCL22 CCL3 CCL3L3 CCL5 CCN1 CCN5 CCNB1IP1 CCNC CCNG1 CCNG2 CCNI CCNL1 CCSAP CD164 CD209 CD24 CD2AP CD4 CD40 CD55 CD59 CD68 CD82 CD83 CD9 CD99 CDC26 CDC34 CDC42EP1 CDC50B CDC6 CDCP1 CDH1 CDH13 CDH3 CDIN1 CDIP1 CDK18 CDK2 CDK20 CDK7 CDKN1A CDKN1B CDKN1C CDKN2D CDO1 CDR2 CDRT4 CDYL CEACAM1 CEACAM5 CEACAM6 CEBPD CELSR1 CELSR2 CEND1 CENPA CENPE CENPI CEP162 CEP78 CER1 CERS4 CERS5 CERT1 CFAP44 CFAP46 CFAP58 CFAP68 CFB CFI CFLAR CHCHD2 CHD2 CHD6 CHI3L2 CHMP2B CHMP5 CHRNA9 CHST8 CIB1 CIMAP1B CISH CIT CITED1 CKAP2 CKAP2L CLCN6 CLDN1 CLDN12 CLDN14 CLDN18 CLDN3 CLDN4 CLDN7 CLDN8 CLDND1 CLEC2B CLGN CLIC1 CLIC6 CLINT1 CLIP3 CLK1 CLK3 CLMP CLN5 CLNS1A CLSPN CLSTN1 CLSTN2 CLSTN3 CLU CMAS CMIP CMKLR1 CMPK1 CMTM4 CMTM6 CNBP CNKSR3 CNN3 CNNM4 CNOT3 CNOT6L CNOT8 CNPPD1 CNTLN CNTN5 CNTNAP1 COA7 COASY COBL COG5 COL10A1 COL25A1 COL26A1 COL8A2 COLEC11 COPB1 COPG2 COPS2 COPZ1 COPZ2 COX7A2L COXFA4L3 CP CPD CPLANE1 CPNE1 CPT2 CRABP2 CRCP CRCT1 CREB3L3 CREBRF CREBZF CREG1 CRIPT CRKL CRLS1 CRTC2 CRYAB CSAG2 CSDE1 CSF3 CSMD1 CSNK1A1 CSNK1E CSNK2A1 CSNK2A2 CSRNP1 CST11 CSTA CSTB CSTF1 CTH CTNNBIP1 CTNND1 CTPS1 CTSB CTSV CUL7 CWC15 CX3CL1 CXADR CXCL1 CXCL16 CXCL2 CXCL3 CXCL8 CXCR4 CXCR5 CXXC1 CYB5A CYB5R2 CYFIP1 CYP19A1 CYP21A2 CYP27A1 CYP27B1 CYP4F3 CYTIP DAB2 DAB2IP DALRD3 DAP DAPK2 DAPK3 DAPP1 DARS1 DAXX DAZAP2 DCAF17 DCAF5 DCBLD1 DCBLD2 DCDC2 DCDC2C DCP1B DDHD1 DDIAS DDIT4 DDRGK1 DEDD DEDD2 DEFB125 DEGS2 DENND3 DENND6A DEPDC1B DEPP1 DGCR2 DGKD DGKI DHFR DHPS DHRS3 DHRS7 DHTKD1 DHX40 DHX57 DIAPH1 DKK3 DLG3 DLGAP1 DLL1 DLX6 DMAC2L DMKN DNAJB2 DNAJB9 DNAJC10 DNAJC2 DNAJC6 DNASE2 DNER DNLZ DNMT3L DNTTIP1 DOCK11 DOK7 DPF1 DPF2 DPM3 DPYSL2 DRAM2 DRAP1 DRP2 DSC2 DSE DSEL DSG2 DSG4 DSP DSTN DUSP10 DUSP16 DUSP22 DUSP5 DUSP6 DUSP7 DUSP8 DUX4 DVL1 DYNC2H1 DYRK1B E2F1 E2F2 EAF1 ECHDC3 ECM2 ECRG4 ECSIT EDA EDN1 EDN2 EDNRA EEF1A1 EEF1B2 EEF2 EFCAB13 EFHD1 EFNA1 EFNA3 EFNA4 EFS EGF EGFR EGLN3 EGR3 EHF EIF1 EIF1B EIF2AK1 EIF3D EIF3E EIF3L EIF4A2 EIF4A3 EIF4B EIF4EBP1 ELAC1 ELF3 ELL ELL2 ELOVL2 ELOVL3 EMC3 EMD EML2 EMP1 ENO1 ENO2 ENPP2 ENPP4 ENTREP3 EOLA1 EPB41 EPB41L4B EPB41L5 EPDR1 EPHA2 EPHB4 EPN2 EPN3 EPS8L2 ERBB3 EREG ERLEC1 ERN1 ERO1A ERP27 ERRFI1 ESM1 ESRP1 ETHE1 ETS1 ETS2 ETV3 EXOC3L4 EXOG EZH1 EZHIP EZR F11R F13A1 F8 FAABTP FABP4 FADS1 FAHD2A FAM107B FAM110A FAM110B FAM110C FAM111B FAM114A1 FAM161B FAM162A FAM174B FAM180A FAM193A FAM219A FAM222B FAM228B FAM241A FAM47E-STBD1 FAM89A FANCL FAP FAR1 FARP2 FAT3 FAU FBL FBLN7 FBRS FBXL20 FBXO21 FBXO30 FBXO32 FBXO34 FBXO36 FBXW11 FBXW4 FBXW5 FCHSD1 FCN1 FEM1B FEM1C FERRY3 FGD3 FGD6 FGF1 FGF22 FGF4 FGFBP1 FGFR1 FGFR3 FHIP1A FHIP1B FHL2 FKBP8 FLCN FLII FLOT1 FLRT2 FMN1 FMNL2 FMR1NB FNBP1 FNBP1L FNDC4 FNTA FOSL2 FOXA1 FOXC2 FOXJ2 FOXO3 FRY FSCN2 FTH1 FTL FUCA1 FUNDC2 FUT3 FUT9 FXN FXYD5 FYCO1 G0S2 GAA GAB2 GABARAPL1 GABARAPL2 GABRG1 GABRR2 GABRR3 GADD45A GADD45B GALNT15 GALNT3 GALNT5 GALNT9 GAMT GAPDH GAREM1 GARIN4 GARRE1 GAS1 GAS2L3 GATC GBE1 GBF1 GBP2 GCA GCAT GDAP1 GDF15 GDI1 GEM GEMIN8 GEN1 GFPT1 GGA2 GGTLC2 GHITM GHRHR GID4 GID8 GIGYF1 GJA8 GJB2 GLDC GLE1 GLRA3 GLRX5 GLUD1 GNA13 GNA15 GNAS GNB1 GNB2 GNG5 GNL1 GOLGA2 GOLGA7 GOLGA7B GOLPH3L GOLT1A GOLT1B GON4L GORASP2 GPBP1 GPD1L GPER1 GPI GPR107 GPR108 GPR132 GPR137C GPR157 GPR15LG GPR176 GPR20 GPR65 GPR85 GPRC5A GPRC5C GPRC5D GPRIN3 GRAMD1A GRAMD2B GRB7 GREB1 GRHL1 GRHL3 GRIK3 GRIN2C GRIN3B GRINA GRK2 GRPR GSAP GSTO1 GTF2IRD1 GTPBP1 GTPBP2 H1-0 H1-10 H1-2 H1-3 H1-4 H1-7 H2BC6 H3-3B H3C1 H3C4 H3C6 HACD2 HACD4 HACL2 HADHB HAS3 HAUS4 HBM HBP1 HCAR1 HDAC5 HDAC6 HDAC7 HDGF HDLBP HEATR3 HEBP1 HEBP2 HECA HECTD3 HELLS HEPACAM2 HES1 HIGD1A HILPDA HINT3 HIVEP2 HK1 HK2 HLA-A HLA-B HLA-C HLA-E HLA-F HLA-G HMBOX1 HMCN1 HMCN2 HMGA1 HMGCL HMGN4 HMGXB4 HMOX1 HORMAD1 HOXA7 HOXC10 HPS4 HPS5 HR HRC HRH3 HSBP1L1 HSF2BP HSPA1B HSPA6 HSPB6 HSPB8 HSPH1 HTN1 HTR1F HYI HYPK ICAM1 IDS IER3 IER5 IFFO2 IFIH1 IFITM1 IFITM2 IFNGR1 IFNGR2 IFNL4 IFRD1 IFT20 IGBP1 IGF2BP2 IGFBP3 IGFBP4 IGFL1 IGL IGLL5 IGSF1 IGSF8 IK IKZF5 IL12A IL13RA2 IL17RD IL1A IL1B IL1RN IL20 IL23A IL24 IL6 IL6R IL7R IMPDH2 INAVA ING1 INKA2 INPP4B INS-IGF2 INSIG2 INTS11 IP6K2 IPMK IRAK2 IRF2 IRF6 IRF7 IRS1 IRS2 IRX2 ISG20 IST1 ITGA3 ITGA4 ITGA9 ITGB4 ITGB6 ITGBL1 ITPKC ITPR1 ITPR3 JAG1 JAK3 JAKMIP1 JAZF1 JMJD6 JPH2 JUN JUP KANK1 KANSL1 KAT5 KBTBD4 KBTBD8 KCMF1 KCNC4 KCNE4 KCNF1 KCNH2 KCNK1 KCNK15 KCNK18 KCNK4 KCNMA1 KCNN3 KCNQ2 KCNS3 KCTD11 KCTD18 KCTD9 KDELR1 KDM3A KDM5C KDM6B KDM7A KHDRBS3 KHNYN KIAA1191 KIF13A KIF13B KIF20B KIF23 KIF4A KIR3DL3 KLC3 KLF11 KLF3 KLF5 KLF6 KLF9 KLHDC10 KLHDC2 KLHDC4 KLHL21 KLHL24 KLHL28 KLHL36 KLK10 KLK2 KMT2B KNDC1 KNL1 KNTC1 KRT10 KRT14 KRT15 KRT16 KRT17 KRT19 KRT23 KRT26 KRT5 KRT6B KRT6C KRT71 KRT81 KRTAP10-3 KRTCAP3 KYAT1 KYNU L1TD1 LACTB LAMA3 LAMB3 LAMC2 LAMTOR5 LARP6 LASP1 LAYN LBP LBR LCA5 LCN6 LDAF1 LDB1 LDHA LEF1 LEMD1 LEMD2 LEPR LETMD1 LFNG LGALS3 LGI4 LHX9 LIAT1 LILRA5 LILRB1 LILRB5 LIMCH1 LIMK2 LINGO1 LIPH LITAF LMAN1 LMAN2L LMBR1L LMBRD1 LMCD1 LMO7 LMOD1 LMTK2 LNX1 LNX2 LOC102724428 LONP1 LONRF1 LOXL2 LPIN2 LRIF1 LRIG1 LRIG3 LRP10 LRP11 LRP2 LRP5 LRRC15 LRRC23 LRRC56 LRRC8A LRRFIP2 LRRIQ1 LRRN3 LRRTM2 LRSAM1 LTA4H LTAP1 LTBP1 LUM LURAP1L LVRN LY6H LYN LYPD3 LYRM7 LYSET LYZ LZTS2 MAD2L1 MAFF MAFK MAL2 MALL MAML1 MAN1A1 MAN2B1 MANBA MAP1LC3B MAP1S MAP2K1 MAP2K3 MAP2K5 MAP3K13 MAP3K14 MAP3K8 MAP3K9 MAPK12 MAPK13 MAPKBP1 MAPT MARCKS MARCO MARF1 MARK2 MARK4 MBD1 MBNL3 MBOAT2 MBP MCFD2 MCHR1 MCL1 MCRIP1 MDFIC MDH1B MEAF6 MED10 MED15 MED16 MED26 MED8 MEF2D MEGF9 MELK MET METRNL METTL25B METTL26 MEX3C MFGE8 MGAT4B MIA MICAL2 MICALL2 MICOS10 MID2 MIDEAS MIEN1 MIF MIF4GD MINAR1 MINK1 MIOX MKNK2 MKRN1 MLC1 MLX MMP1 MMP10 MMP13 MMP16 MMP19 MMP24OS MMP3 MMS19 MMS22L MNMIP1 MOB3C MOCS1 MOCS2 MOGS MON1B MORC3 MORF4L1 MORF4L2 MPI MPP1 MPP7 MPZL1 MPZL2 MPZL3 MR1 MREG MRGBP MRGPRX3 MROH9 MRPS6 MRTFB MS4A12 MSANTD3 MSI2 MSL1 MT-CO1 MT-ND4 MT1E MT1G MT1X MT2A MTCH1 MTFP1 MTHFD2 MTMR11 MTMR3 MTO1 MTPN MTSS1 MTSS2 MTURN MUC3A MUC5AC MUC7 MUCL1 MXI1 MXRA5 MXRA8 MYADML2 MYB MYBL1 MYBPC1 MYEOV MYH14 MYL10 MYL12A MYL5 MYLIP MYO1E MYO1H MYO5B MYO6 MYO9B MYOM1 MZT2A N4BP1 N4BP2L1 NAA40 NAB2 NACA NAGS NAMPT NARF NATD1 NAV2 NAV3 NBR1 NCAN NCBP1 NCBP3 NCEH1 NCF2 NCK1 NCK2 NDE1 NDEL1 NDRG1 NDRG2 NDUFA11 NDUFB4 NDUFS2 NECAP2 NECTIN1 NECTIN4 NEDD4L NEK10 NEK7 NELFA NELL2 NENF NET1 NFE2L2 NFIL3 NFKB2 NFKBIA NFKBIE NFKBIL1 NFKBIZ NHLRC4 NHSL3 NIBAN1 NIBAN2 NIPSNAP1 NKAP NKIRAS2 NKX2-4 NLRP9 NME5 NMRK1 NOD2 NOL3 NOP53 NOP56 NOS3 NOTUM NPAS2 NPC1 NPEPPS NPR2 NPTX2 NPY1R NR0B2 NR1D1 NR3C2 NR5A2 NREP NSMAF NSUN4 NTAN1 NTF3 NUCB1 NUDCD3 NUDT2 NUDT8 NUP58 NUP85 NUPR1 NXNL2 NXPH4 OCLN OFD1 OGA OLFM4 OMD ONECUT3 OPN5 OPTN OR2G3 OR2L13 OR2M3 OR4D11 OR51E1 OR51F2 OR52N2 OR5AU1 OR5M10 OR6C4 ORM1 OSBP OSBPL2 OSER1 OTOP2 OTOP3 OXCT1 OXR1 OXSR1 P2RX1 P2RX4 P2RX5 P2RY10 P4HA1 P4HA2 P4HB P4HTM PABIR3 PABPC1 PACSIN2 PAIP2 PAIP2B PAK3 PAK5 PALLD PAMR1 PANX2 PARD3 PARP16 PARP6 PARPBP PBXIP1 PCBD2 PCBP1 PCBP2 PCDH1 PCDH18 PCDHB2 PCDHB3 PCDHGB5 PCDHGB7 PCGF2 PCIF1 PCLAF PCMTD1 PCSK1 PDE4B PDGFC PDGFRL PDLIM3 PDPN PDXDC1 PDXK PDZD2 PDZK1 PDZK1IP1 PEA15 PEG3 PELI1 PELO PER1 PERP PEX11A PEX14 PEX5 PEX6 PFKFB2 PFKFB3 PFKFB4 PFKL PFKP PGAM1 PGK1 PGM1 PGM3 PGR PGRMC2 PHC1 PHC2 PHF1 PHF13 PHF20 PHF21A PHF3 PHLDB2 PHLPP1 PHPT1 PI3 PIGA PIGM PIGO PIK3CD PIK3IP1 PILRB PIM1 PIM3 PIP5K1A PISD PJA2 PKD2 PKIB PKMYT1 PKP1 PKP2 PKP3 PLA2G4C PLAGL1 PLAUR PLCD1 PLCL1 PLD2 PLD3 PLEKHA2 PLEKHA4 PLEKHF2 PLEKHG6 PLEKHM1 PLEKHM2 PLEKHO1 PLK2 PLK5 PLLP PLPP2 PLSCR1 PLXNB2 PMAIP1 PML PMM1 PMS2 PNPLA3 PNPLA5 PNPLA6 PNPLA8 PNRC1 POFUT2 POFUT4 POGZ POLD4 POLDIP3 POLG POLQ POLR1D POLR1H POLR2C POLR3D POMGNT1 POP1 POU2F3 PPARA PPARD PPDPF PPFIBP2 PPL PPM1A PPM1H PPP1R11 PPP1R13L PPP1R14C PPP1R15A PPP1R18 PPP1R2 PPP1R3B PPP1R3G PPP2CB PPP2R2A PPP2R5C PPP3CC PPP4R2 PPTC7 PRAMEF4 PRC1 PRELID1 PREX1 PRG4 PRICKLE3 PRIM1 PRKCD PRKCH PRKD2 PRLR PRMT6 PROSER2 PRPF8 PRPSAP1 PRR14 PRR16 PRR33 PRR4 PRRC2B PRRG4 PRSS1 PRSS22 PRSS33 PRSS48 PRSS56 PRSS8 PRTN3 PRUNE2 PSAP PSEN1 PSG1 PSG11 PTGER1 PTGER4 PTGS2 PTH2 PTHLH PTP4A2 PTPN12 PTPN13 PTPN2 PTPN7 PTPRA PTPRC PTPRD PTPRF PTPRJ PTPRR PVALEF PVR PXDC1 PXN PYCR1 PYCR2 PYCR3 PYGL QKI QPCT QPCTL QSOX1 R3HDM1 R3HDM4 RAB11A RAB11FIP1 RAB11FIP2 RAB11FIP5 RAB14 RAB24 RAB25 RAB27B RAB2A RAB31 RAB33B RAB38 RAB3B RAB3D RAB40C RAB5A RAB6A RAB7A RAB8B RAB9B RAC1 RACK1 RAD21 RAD23B RAD51AP1 RAD51D RAET1E RALBP1 RALY RAP1GAP2 RAP2B RARG RASGEF1B RASSF3 RASSF4 RASSF5 RBL2 RBM44 RBM47 RBM7 RBP7 RBPMS RBSN RCAN2 RCC1 RDH10 RECQL5 RELA RELB RENBP REPS2 RERG RETREG2 RGL2 RGS1 RGS11 RGS2 RGS4 RHCG RHOA RHOBTB3 RHOU RHOV RHPN2 RIMS4 RIOK3 RIPK4 RIT1 RLF RNASE4 RNASE7 RND1 RND3 RNF10 RNF103 RNF11 RNF111 RNF114 RNF128 RNF130 RNF144B RNF145 RNF149 RNF181 RNF185 RNF19A RNF19B RNF223 RNF38 RNF44 RNF7 RNMT RNPS1 RORA RORB RPL10 RPL10A RPL12 RPL13 RPL14 RPL15 RPL17 RPL18 RPL18A RPL19 RPL21 RPL24 RPL26 RPL29 RPL3 RPL31 RPL32 RPL35A RPL37A RPL39 RPL39L RPL4 RPL41 RPL5 RPL6 RPL7 RPL7A RPL8 RPL9 RPLP0 RPRD2 RPS11 RPS12 RPS14 RPS15 RPS15A RPS17 RPS18 RPS19 RPS2 RPS20 RPS24 RPS25 RPS27A RPS3 RPS3A RPS5 RPS6 RPS6KA1 RPS6KA2 RPS6KA4 RPS7 RPS8 RRAGC RRAGD RRP15 RSAD1 RSBN1 RSL24D1 RSPH6A RSPH9 RSRP1 RTBDN RTL8A RUBCNL RUMY1 RUNX1 RUNX3 RUSC2 RUSF1 S100A10 S100A11 S100A8 S100A9 S100P S1PR4 SAA1 SACK1D SACK1F SACK1G SACS SAFB2 SAMD11 SAMD4B SAMSN1 SAP18 SAT1 SAT2 SATB1 SAV1 SBK2 SBSN SCD5 SCGB1D2 SCGB2A1 SCGB2A2 SCMH1 SCML1 SCNN1D SCUBE2 SDC4 SDCBP SDCBP2 SDHA SDR16C5 SEC14L1 SEC23A SEC24A SEC24C SEC61G SELE SELENOM SELENOS SEMA3B SEMA3G SEMA4B SEMA4C SEPSECS SERGEF SERINC1 SERINC2 SERINC3 SERP1 SERPINA11 SERPINA3 SERPINB1 SERPINB2 SERPINB3 SERPINB4 SERPINB7 SERPING1 SERTAD2 SESN1 SESN2 SESTD1 SETX SEZ6L2 SF3A1 SF3A2 SF3B1 SF3B2 SF3B6 SFMBT2 SFTPC SFXN5 SGCA SGO1 SGPP2 SGSM3 SH2D3A SH3BGRL3 SH3BP4 SH3GL1 SH3GLB2 SH3RF3 SHANK2 SHB SHCBP1 SHCBP1L SHMT2 SIAH2 SIGLEC7 SIK1 SIK2 SIN3A SINHCAF SIRT1 SIX4 SKIC2 SKP2 SLAMF8 SLC11A2 SLC12A7 SLC12A8 SLC13A4 SLC15A4 SLC16A1 SLC16A9 SLC17A5 SLC18A3 SLC19A1 SLC1A5 SLC20A1 SLC20A2 SLC22A23 SLC24A2 SLC25A13 SLC25A16 SLC25A23 SLC25A36 SLC25A41 SLC27A2 SLC2A1 SLC2A3 SLC30A3 SLC30A4-AS1 SLC33A1 SLC35B4 SLC35D1 SLC35E1 SLC35F2 SLC35F6 SLC35G1 SLC35H1 SLC37A2 SLC38A3 SLC39A1 SLC39A14 SLC39A9 SLC3A2 SLC40A1 SLC41A1 SLC41A3 SLC44A4 SLC50A1 SLC5A1 SLC68A1 SLC6A12 SLC6A18 SLC6A19 SLC6A6 SLC6A8 SLC75A1 SLC7A7 SLC9A1 SLC9A7 SLCO4A1 SLCO4C1 SLIT2 SLITRK4 SLPI SMAD3 SMAP1 SMARCC2 SMCO4 SMG9 SMIM19 SMIM23 SMIM26 SMIM29 SMIM43 SMN1 SMNDC1 SMOC1 SMS SMURF1 SMYD1 SND1 SNED1 SNN SNRNP200 SNRPN SNX25 SNX27 SNX3 SNX33 SNX9 SOBP SOCS6 SOD2 SOHLH1 SORBS2 SORL1 SOSTDC1 SOWAHC SOX15 SOX2 SOX4 SOX6 SOX9 SP1 SP2 SP4 SPAG4 SPAG5 SPART SPATA32 SPDEF SPEM2 SPEN SPIB SPIDR SPIN4 SPINT1 SPINT2 SPNS2 SPPL2B SPPL3 SPRTN SPRY2 SPRYD3 SPTY2D1 SQOR SRBD1 SRC SREK1 SRP54 SRPK2 SRPK3 SRPRB SRSF4 SRSF5 SSH3 SSR2 SSR4 SSTR5 SSU72L2 SSX2IP ST13 ST14 ST3GAL1 ST3GAL4 ST6GAL1 ST6GALNAC2 ST6GALNAC6 ST8SIA6 STAC STAG2 STAP2 STAT2 STAT5B STEAP3 STEEP1 STK10 STK16 STK17B STK24 STK35 STK40 STOM STRIP2 STX11 STX5 STXBP4 SUN2 SUOX SUPT5H SUSD3 SYCP2 SYNDIG1 SYNGR2 SYT12 SYT16 SYTL5 SYVN1 TAB2 TACC3 TACSTD2 TADA1 TADA2B TADA3 TAF1D TAF7 TAFA1 TAP1 TAPBP TASOR2 TBC1D10A TBC1D14 TBC1D25 TBC1D30 TBC1D8 TBC1D9 TBL2 TBX19 TBX3 TCAF1 TCAF2 TCEA1 TCEAL3 TCF20 TCF7L1 TCIM TCP10L TCP11L2 TDO2 TDP1 TEAD3 TEF TENM2 TENT5B TENT5C TERF2IP TES TESK2 TEX22 TFAP2A TFAP2B TFE3 TFF1 TFF3 TFG TFIP11 TGFA TGIF1 TGM2 TGM3 THAP3 THBS1 THEMIS2 THPO THRSP TICAM1 TIGD7 TIMM17B TINAGL1 TIPARP TJP2 TLE1 TLR2 TLR4 TM2D3 TM4SF1 TM7SF2 TM9SF4 TMBIM1 TMC5 TMED1 TMED3 TMED4 TMEM101 TMEM107 TMEM119 TMEM123 TMEM125 TMEM126A TMEM132A TMEM138 TMEM14C TMEM164 TMEM167B TMEM176A TMEM183A TMEM187 TMEM201 TMEM214 TMEM219 TMEM222 TMEM229B TMEM235 TMEM238 TMEM38B TMEM45A TMEM45B TMEM59 TMEM63A TMEM8B TMEM94 TMF1 TMPRSS13 TMPRSS2 TMSB10 TMX3 TNFAIP3 TNFAIP8 TNFRSF10B TNFRSF11A TNFRSF21 TNFSF10 TNFSF11 TNFSF12 TNIP1 TNKS2 TNNT3 TOB1 TOM1 TOX4 TP53BP2 TP53INP1 TP53TG5 TPBG TPCN1 TPD52 TPI1 TPM4 TPSAB1 TPSD1 TPT1 TRAF1 TRAF2 TRAF3IP2 TRAF4 TRAF6 TRAK1 TRIB1 TRIB2 TRIM29 TRIM47 TRIM8 TRIP10 TRIQK TRIT1 TRMT13 TRNAU1AP TRPM4 TRPM5 TRPS1 TRPT1 TSC1 TSC22D1 TSC22D2 TSC22D3 TSC22D4 TSKS TSLP TSPAN10 TSPAN15 TSPYL2 TTC16 TTC23L TTC7A TTC9 TTF2 TTL TTLL1 TTLL10 TTLL4 TUBA4A TUBB2B TUFT1 TULP3 TWF2 TXNIP TYK2 TYMP UAP1 UBA5 UBAP1 UBC UBE2B UBE2D3 UBE2H UBE2O UBE2R2 UBE2Z UBL3 UBQLN2 UBR4 UCN2 UFM1 UFSP2 UGDH UGP2 UGT2B10 UIMC1 UNC119B UNC5C UNC80 UPF1 UPP1 USF1 USP21 USP3 USP54 VAMP2 VASH1 VAT1 VCAN VDAC1 VDAC2 VEGFA VEGFC VGLL4 VIM VKORC1 VLDLR VN1R2 VNN1 VOPP1 VPS37B VPS37C VPS4A VSIG4 VSTM2B VSX2 VWA8 WAC WASF2 WASL WBP11 WBP1L WBP2 WDR13 WDR17 WDR20 WDR45B WDR48 WDR49 WDR54 WDR7 WDR74 WDR90 WDR97 WEE1 WFDC1 WFDC10B WFDC2 WHAMM WIF1 WIPF2 WIPI2 WTAP WWC1 XAB2 XCL1 XYLT2 YBX3 YEATS2 YIPF1 YIPF2 YIPF5 YJU2B YOD1 YPEL2 YPEL3 YPEL5 YTHDC1 YTHDC2 YY1AP1 ZBTB10 ZBTB16 ZBTB22 ZBTB34 ZBTB4 ZBTB43 ZBTB5 ZBTB7B ZBTB9 ZC3H11B ZC3H11D ZC3H12A ZC3H14 ZC3H6 ZCCHC2 ZDHHC22 ZDHHC7 ZDHHC9 ZFAND2B ZFAND3 ZFAND5 ZFAT ZFP36 ZFP36L1 ZFP36L2 ZFPL1 ZFR ZFYVE1 ZFYVE16 ZFYVE19 ZFYVE27 ZG16B ZGRF1 ZHX2 ZKSCAN1 ZMYND10 ZMYND8 ZNF124 ZNF14 ZNF143 ZNF205 ZNF217 ZNF22 ZNF24 ZNF263 ZNF264 ZNF267 ZNF273 ZNF280D ZNF285 ZNF317 ZNF331 ZNF335 ZNF346 ZNF350 ZNF367 ZNF37A ZNF385A ZNF394 ZNF395 ZNF408 ZNF419 ZNF428 ZNF496 ZNF526 ZNF552 ZNF555 ZNF558 ZNF571 ZNF608 ZNF648 ZNF662 ZNF703 ZNF704 ZNF706 ZNF723 ZNF750 ZNF766 ZNF790 ZNF799 ZNF81 ZNHIT3 ZNRF2 ZPR1 ZRANB3 ZSCAN32 ZSWIM8 ZWILCH ZXDB
